Paper: PMC12721125 (part 105 of 164)
Source: Rummagene, which extracts columns of genes from supplementary tables. Genes are given as human symbols even where the study used another organism, and not in the table's order.

Column: peerj-13-20467-s006.xlsx-c5_go_v2023_2_Hs_symbols-Unnamed_393
Genes (454): FGF17, TARBP2, ROGDI, DGKQ, SUMO1, HLA-DOB, SFRP1, GATAD2B, HOPX, SCNN1D, DNAH14, GPR119, HDAC2, HTR2C, IL12A, CXCR2, SETMAR, GPR33, ECT2, PI16, TNFSF14, FGF18, IMPA1, SREBF2, PDX1, GBF1, WNT7B, RPL38, ENAH, NALF2, PDK4, STK4, PPARGC1B, THBS1, EGLN2, PNMA3, SEC13, SNRNP35, TAF1L, GRIK1, NMRK2, TRIM34, NTF4, HPRT1, SPPL2C, ITGB8, PRICKLE1, NECTIN1, EML5, FOXJ2, HSPA13, DRC9, OR52B4, KDM6B, OR8A1, USP8, LHCGR, DLG4, SYNCRIP, SLC16A3, ITGA5, ONECUT1, RFFL, TLR3, MAP3K3, KLHL10, WDR76, HAND2, GCSAM, NAALADL1, PRNP, VASN, STK33, SORL1, EMC2, WNT1, GRB2, KCNH2, DDIT4, GJB5, TTC28, SLC15A1, GRHL1, SPIRE1, ZC3H12D, SLC38A9, RIPK1, OR5W2, SCGN, DCAF13, FLVCR2, SWSAP1, SLC4A2, PRDM13, ELF2, REXO4, GRIK4, LTF, KLHL9, GALNT13, PKD1L1, FMR1, GATA5, UBE2V1, HLA-DRB5, KAT5, DCAKD, NOVA2, ITGB3, SEMA3G, TEK, TENM4, KCNA5, ZNF276, GPR84, HNF4A, DLL1, RAB7A, PRKN, ERMN, PNPT1, LINGO2, FOXM1, PPL, MSC, IFT172, CMPK1, RIPK2, GP1BA, METTL14, MAPKAP1, DOK5, OR5M11, MTREX, IMPDH1, GNAT1, FURIN, THEM4, IDH3G, PRSS22, TMSB4X, DMRT1, CYBRD1, ISYNA1, SSH1, GPR137, DNASE1L3, HOXB13, XBP1, SLC6A13, NEUROG1, IL27, GLRA3, EPHA8, VNN1, ZBTB7B, IL15, DENND4B, PKNOX1, PTCH1, NEURL2, KRT26, TNPO3, CTNNB1, SNAPIN, LAMA1, KCNK2, MAS1, POLR1C, HNRNPD, SLC18A2, TBX3, CTNND1, DDX1, UVRAG, SERPINE3, KCND2, IL6ST, COXFA4, SNCG, PDE4B, SUPT20HL2, RC3H2, PTGS2, VKORC1L1, GRM5, PABPN1L, DDX31, PDXDC1, CRACR2B, SNX29, SYNJ1, NEO1, LAMP2, KBTBD6, SVBP, RINL, HMGB2, ERCC1, EZR, SLC6A17, L3MBTL1, MAP4K2, FGF10, GAB1, TRIM56, HSPB1, FPGS, NAIP, SETDB1, CYP2U1, KCNK15, KLRC1, SLC46A2, LIPG, PSMB9, SEMA6B, INSL3, SNX30, CLN3, EIF2B4, GNB1, PLK3, TGFB3, MBP, HRC, H2BC9, NRL, MRPL44, PKN1, CLTCL1, SCARA3, DIABLO, SASS6, TGFBR1, RTN4, TP53I13, TOM1L1, HINFP, IFNB1, PLCD1, NFATC4, PDCD5, SAV1, RSPO3, SMAD7, PAK2, TPPP2, RGL3, KIT, DNAJC14, MSH4, TMEM67, VASH2, SLC13A3, MFGE8, SLC4A10, PTPN11, EFNA2, RECQL, MARCKS, SLC23A1, PFDN2, ME1, FANCM, FIS1, WNK2, MID1, TOMM20L, PRKAR1A, MAGEE1, PQBP1, MARS1, NFE2L2, RAB3A, ENPP2, TRIM59, GAMT, CRB1, FLII, STAC2, LORICRIN, ITSN2, NEK2, NDST3, PDSS2, KRTAP10-1, NPHP3, PHAF1, TRPC4AP, SLITRK6, TOB2, NFATC1, NR1H3, SHLD2, DEGS1, DENND5A, IL18R1, NSG1, TENT4A, TP53, MMD2, NCKAP1L, PPFIA2, NUP107, IL12B, RIGI, PTPRJ, LEO1, MRPL58, YY1, CTAGE9, PARP2, MUSK, PLAT, F2, SESN1, XG, FMO1, SCRIB, EPHA10, POFUT2, GOLGA6D, SETD5, ERCC5, GARIN5A, PRAP1, EIF4E2, SETX, SESTD1, PPP1CA, DNAJC15, DOCK4, SYTL4, ISL1, HDAC5, DNAJB12, SRSF9, ODAD3, TSR2, NSMF, MEF2D, GPS2, OR6N2, FKBP1A, PRKD1, SH3GL3, EPN3, OR14J1, PAQR8, LIMK2, LATS1, SIN3A, PIK3CG, PHF10, NRARP, PSEN1, HGF, RAF1, FBXL20, PAPPA2, LPAR4, LIPA, TRIM11, DAAM1, CYP4F11, SKI, MEIG1, KAT2B, SEPTIN1, PDE10A, GREM1, DNAJC5, GDAP1, ITGA1, KICS2, TLE7, HES1, DRD2, OSBPL5, ONECUT2, IL10, TNFSF9, MYH6, SLC9A3, TRIO, PAPSS2, LRRC4, NDC80, MAD2L2, RICTOR, HES7, IFNAR2, U2AF1L4, HUS1B, RB1, SEMA7A, TGFB2, LGALS3, TIMM9, KAT8, MAPK1, NID1, LIMD1, ZNF830, HUS1, HNRNPC, OR14A2, TNNT3, RASA4B, MYOCD, PIK3CA, OR1A2, SEMA3A, SLC8A3, EYA1, FBLN5, MDM2, EHD4, PIGK, MTOR, SIAH1, KCNN2, CTSH, NFRKB, MUC2, DAPK1, KLF11, TNFAIP3, JAKMIP3, HAND1, MTRF1L, GFER, RBM8A, PGGHG, SBF2, METAP1, RFX3, MAGEB18, TUBD1, KLHL18, ROCK1, DPY19L2, TBK1, ZDHHC17, SYNPO2, WARS1, HOXC8, HRAS, IL18BP, JAGN1, TREX1, HYAL3, TMSB4Y

Column: peerj-13-20467-s006.xlsx-c5_go_v2023_2_Hs_symbols-Unnamed_394
Genes (453): DSCAM, HES5, NECAB2, EPHB2, PIK3CG, EMC3, ITGB8, POLR1D, KLF7, DLL4, WEE1, FGF2, CATSPERQ, ZC3H18, GAPDH, PAH, EIF2B5, LATS2, MSTN, IDO1, PHF8, NPNT, KBTBD6, PIK3IP1, STAC3, PXDN, RYK, TERB1, YY2, F8A1, GNAT2, SLC67A1, PARK7, OR6A2, LETMD1, WARS2, SYNJ2BP, OR2A4, SDC4, VPS9D1, NACC2, KCND3, MAPRE3, SLC23A2, VNN1, DOCK5, MATR3, PGK1, SCAND3, HOATZ, SLK, STARD3, GSK3A, HSP90AA1, LRAT, PDCD6, VEPH1, ZP3, SNX3, IQCF1, PKN2, IQUB, DMAP1, CYRIB, NEURL3, NEDD4, TSPOAP1, LRRC4C, MARVELD3, JAK2, DRD3, TIGAR, ITK, SNX7, EFNA5, MAGI2, SRI, KITLG, PDE11A, NTS, TNNT1, GP1BB, PDE4D, SERPINB2, HDAC9, ROR1, SLC6A18, SAXO1, NUP133, PARP1, IFNG, TNFRSF12A, MRPL9, SLC39A14, PSMC1, CYP4F12, PAK3, EGLN3, LTA4H, MEIS1, TOX, USP9X, SEZ6, HESX1, GRHL2, PFDN4, RGL4, MAP4K3, SMAD9, TOMM20, TGFB3, RIOK3, MCPH1, FN1, SCT, PPP1CA, NR0B1, RFX6, HIC1, TNNC1, KLF12, NANP, CTSK, LIPH, FGF18, HRG, LIF, TADA1, HYAL1, IL15RA, IL2RA, OPHN1, IL12A, SEMA4A, PLA2G1B, DBH, GRIA1, YES1, ITGA3, MYCT1, KDM7A, SESN2, TSR3, F2R, HDAC3, TFF1, PNRC1, POMC, NUP107, TRIM31, GDI2, WNK3, PKD1L2, TRIB3, CTBP1, ELANE, SCNN1G, CRB2, SERPINF1, NDST4, ODAD4, PFAS, SLC8B1, GJC1, STRN, SUPT3H, GCSAML, GPR12, CRBN, OR14C36, PLAAT1, THY1, LPXN, LLGL1, HOXD13, EPPK1, TNIP1, PRKAA1, OR8B12, HAND2, KDM4A, KRTAP10-10, PDLIM5, FOXO1, LIMK1, TOPORS, WNT2B, KCNK16, IFT54, RNF4, SNPH, ITGB2, GPR34, PNMA5, KDR, UFL1, RIOK1, NSF, RBM4, MAEA, DMRTA2, RPS6KA3, SLC4A11, PPP1CB, ONECUT2, TMEM80, NHERF1, WNT9A, PER1, MSH5, GATA6, DDX54, MET, CTSG, PTPMT1, SHH, DNASE2, TRIM6, TGFBR1, PRKN, HNRNPD, LGALS9, PLAU, DCK, GLRB, NOAZFP, CMPK2, MVB12A, IL7, MMGT1, STOX1, DDX1, RND1, DNAH17, CTNND2, PRDM14, GOLGA8A, DRD1, PRDM15, DNAJC18, NDFIP1, MIA3, PICALM, DNAJC16, TP53TG5, GPR137B, FOXN4, GHDC, PTTG1, SCIMP, TESK1, CLN6, TTK, IFNB1, VAC14, DCD, RGCC, MOK, SMAD1, LAMA2, EPHA3, LINGO4, TLR4, RECQL4, SSH2, TUBE1, FMO2, HAVCR2, LAMP3, RIPK2, DGKZ, ERCC6, LY86, METTL14, TNC, IL7R, FKBP1B, ICE1, OR6P1, GDF15, NRDE2, HTR3A, NGEF, TGFBR3, NTF3, MYBL1, TPM1, EP300, ERO1A, JMY, SNRNP40, NCS1, HSPA14, SEH1L, CYC1, KIF5B, IL1A, HLA-E, MAGEB2, SMPDL3B, RAB11FIP3, EIF2D, IFT20, SEMA6C, NID2, DEGS2, FTCD, ZNRF2, PSAP, KCNK2, HUS1B, RIPK3, ELF3, PSEN1, KCNJ1, MRTO4, RTN4R, METTL16, MDM2, TP53INP1, TACR1, DDX21, SLC9A4, HIPK2, HLA-DPA1, RAPGEF4, SIRT2, NETO1, FTHL17, OSBPL6, YAP1, TESC, TLR2, RHBDD3, FZD2, H2BK1, DNM1, GNB5, SYTL5, ENC1, TBCA, DNAJB14, SLC15A2, SF1, DLGAP1, FMN1, PIK3CA, GBX1, OR52B6, JADE1, CNTD1, SHLD3, LAG3, ITPA, PRPF19, SLC22A1, SMAD7, KCNA6, SIAH2, DEUP1, OR5M3, PHYKPL, TRIM58, HSPG2, KLRC2, SF3B3, SGO1, PPID, N4BP2L2, TAP1, PRDM8, PFKP, ME2, FBXL2, PRKCQ, SHANK3, HELT, U2AF2, HLA-DRB1, SLIT2, ITGA5, IL12B, NIBAN2, KCTD6, SETDB2, PTPN3, ZMIZ1, GATA3, TOMM40L, SEC23A, MAP3K4, GRIK5, PTK2B, MYH7, TRAT1, GALNT14, PPFIA3, FAS, KMT2A, MDM4, ISCA2, CXCR3, MUC4, SEMA3B, NGDN, EDN1, RAB8A, TBX4, SFRP2, SLC22A13, OR14K1, KLHL22, HPSE, PMAIP1, RPH3A, IMPDH2, KBTBD7, MAPK14, RCVRN, RASAL1, HNRNPU, LIME1, EML6, RAB5IF, EZH2, TRIM35, IL18RAP, FLNA, GRIK2, SPIRE2, KRT27, NPTN, NECTIN3, GADD45A, SOX10, NNMT, DIPK2A, NRROS, DENND4C, MISP, TARDBP, SLC6A14, IL12RB1, MTRFR, HNF4G, NF1, DAAM2, PLCE1, VDR, GREM1, HOXD8, STH, TAF4B

Column: peerj-13-20467-s006.xlsx-c5_go_v2023_2_Hs_symbols-Unnamed_395
Genes (458): DLX5, RIPK2, ORC4, PIM1, SIAH3, F11R, PSMC2, WNT9B, LIN28A, SCO1, PTPN6, PSENEN, SNRNP48, EFNB1, MAP3K5, OSBPL7, GRIK3, EDN3, RASA3, SCTR, SMAD7, VAMP3, FGF20, TWIST1, HLA-DPB1, PDE12, GDF2, TGFBI, NUMA1, TOMM20L, IFT22, MTERF4, IL12B, TRIM59, RBSN, ROR1, CLN8, DRGX, KATNA1, IL1A, YBEY, MAGT1, SNX30, PML, PARP10, SERPINB4, KDF1, OR52D1, SUPT7L, IL7R, GRHL3, NTRK1, RPH3AL, SSH3, GPR132, NEO1, TRIM38, HTR3B, SLC22A11, RAB3A, DST, PFN1, EMC4, FTL, PPP1CC, TIAM1, LAMP5, FLNA, TPD52L1, TRIM62, NEXN, RHBDF2, MAVS, PHOX2B, PGAM1, KEAP1, LHX1, DAPK1, SMAD2, GPR35, SHB, KCNE2, GSKIP, SEC14L1, PLCB1, MRPS10, ZNF335, MEAF6, STXBP4, ESPN, SOX11, NEUROD2, TGFA, MSH6, ZPR1, SPAST, SEMA3C, P2RX4, MYL2, PRMT2, IL31RA, SLC4A2, IL1B, ITPK1, TUBG1, CREBBP, METTL16, CNBD2, MAPT, ENDOV, SLC6A19, IFNE, GNGT1, H2BN1, EREG, VEGFA, PELO, SLC39A4, RHBDD3, IDO2, PFDN5, UBASH3A, FZD4, F3, ID2, JADE1, NR3C1, HERC1, WNT3A, FOXP1, LRRK2, ITGB3, FTO, SMARCA2, PAIP1, HSPA1A, TTL, NANOS1, NUP155, OR6B1, HDAC4, HNRNPA1, TAPT1, DNAJC2, LAMA3, PDE5A, PNRC2, EOMES, LLGL2, HOOK1, PKN3, CTSG, GBX2, GOLGA8B, MYADM, SNCA, SLC23A3, DNAJC18, SNAI3, PPP1R9B, NR4A3, TGFBR3, ME3, PPRC1, ZAP70, LILRA5, NIPBL, KCNK17, SIRPA, PSPC1, HLA-F, MAPK7, GSC, TMEM14C, FAXDC2, GLI1, NHLRC1, SLC9A1, DOCK6, DENR, CXCR4, DEPDC5, ZC3HAV1, CTSL, GRIK2, NBR1, SEMA4B, STC1, PLAUR, SEC23B, FBXO4, HSD17B3, TNNT2, SEMA6D, FMO4, KLRC3, FGF8, MYH9, CNTLN, SH2B1, TGFBR2, ERG, RIOK2, TBX6, TIPARP, GRIN1, EPHB4, CTSH, TRIM32, CYP4F2, RPH3A, TLR3, SIRT7, SERPINF2, HECTD1, SPART, RGS19, NDUFA1, KRT28, PDE3A, MUC5AC, PREX2, KCNJ10, RYR2, DMBT1, OR14L1, GP5, ITPKA, DCST1, HAS2, TOR1A, NECTIN2, NGF, GBA1, PPP6C, STARD3NL, OLFM1, SNX19, TOGARAM1, NDUFA9, F8A2, TESPA1, GPR149, TMEM131L, PTPN1, KCNA2, GATA6, TOMM70, SSH1, HINT1, PKD1L3, LBH, KRTAP10-11, LMX1A, FGF19, SCIN, ZNF618, HIVEP1, PGK2, GAPDHS, DRC7, UBE3A, XDH, IER3IP1, OR8B2, DLX1, TPR, PIK3R1, EIF4E2, KMT2E, PRKAA1, USP7, GRIA2, EPHA4, DDX17, EGR1, KCNA7, SELE, HTR2A, RTN4RL1, NNT, INS, RASGRP2, TACC1, TEK, RNF135, DMTN, HPX, MACROH2A1, TESK2, EPS15, TLR9, HYOU1, DDX23, SF3A1, ZBED1, KMT2B, SESN1, NADK2, FNDC5, ELF4, REG1A, DNAJC15, PIP, DNAH2, NR2E1, HRK, ISCU, OR5M8, IL17A, PRKCZ, DNASE2B, PIN4, HOXD9, NUP133, MEIS2, NIPA1, TNF, DCLK1, TBC1D24, MAP1B, GLS, RECQL5, RIT2, ELF1, D2HGDH, DAG1, ITGB1BP1, SCARB1, GALNT11, METTL17, MAGEB3, RHOA, JADE2, MSX1, RSPO2, TNNC2, VIM, TAP2, EIF4A3, OXSR1, OGN, NEDD4L, PKP2, TSNARE1, TRAF6, LTC4S, EPB41L4B, TUT1, POLR1H, MYCBP, DIRAS1, CATSPERH, OR14I1, FBXL22, PRKAA2, MED1, HUWE1, MDGA1, DRD2, PICK1, IL12RB1, MKKS, IL12RB2, DDIT4, NFATC4, SFRP1, KLF13, NTF4, TBCB, SMAD3, POU4F1, FKBP8, SPO11, GNG2, MOS, FOXO4, SLN, NGRN, NIN, PLCG1, VRK2, GFY, SLC22A3, PDE2A, PHF10, SLC6A15, ROBO1, SEZ6L, SESN3, KLRC2, MID1, MAP4K4, GFER, TRAK1, JAK2, DGKG, LRCH4, KIF14, ITGAM, HCFC1, TAFAZZIN, HESX1, LIPI, RAC2, HSP90AB1, SLC15A3, PUM1, FMN2, HNRNPR, GALNT15, YBX3, NSRP1, KLF6, SLC9A5, PARP1, TRIM65, WNK4, MIB1, RASL10B, OR6Q1, HEY1, PARK7, SLC26A5, TACSTD2, QPCT, KDM8, LDB1, IFNL1, DRC9, FMN1, SF3B5, CTBP2, RNH1, NEDD4, DGUOK, KBTBD7, CREB1, LY96, PYCARD, KCNE3, RDH5, PLAAT3, KIAA0319, HRAS, TERB2, PPARG, TREX1, XRN1, DOC2A, KLC2, IL9, STRAP, PRDM15, XPC, MOSPD1, GHITM, DEFA1

Column: peerj-13-20467-s006.xlsx-c5_go_v2023_2_Hs_symbols-Unnamed_396
Genes (452): GSK3A, ELF4, KLHL22, DRD3, ENKD1, EDNRA, TAFA5, SIRPA, PID1, JADE3, NEU3, LRIG2, MECR, ZC3HC1, PPP1R11, SPRY1, PITRM1, MICALL1, TCIRG1, PLPPR4, NLRC3, HRG, PRMT5, IL38, UHMK1, F2, NGF, TPP1, DOCK7, RPH3AL, PYDC1, LRFN2, OCSTAMP, F8A3, PIAS1, DHX34, H2BW1, POU4F2, OR6B2, NEDD9, MID1IP1, KRT3, DRD1, TPM1, PGLS, PDXK, NHLRC1, PPFIA2, OSBPL9, LRRTM1, LPCAT1, ROCK1, GATA2, KIFAP3, RAB5IF, FTSJ1, MCAM, PTK2, NOCT, TGM2, PSMC3IP, FUCA1, SHH, PRDM8, GRIN2A, IL9R, EMC6, TGFB1, FGF23, SESN2, METTL18, SLC46A1, KCNJ11, QPCTL, NFATC2IP, OSR1, DNAJA3, TSPAN6, TUT4, XRCC3, KLF2, SEMA4C, KMT5A, TRIM41, KIF11, PREB, P2RX7, POLR2G, MEF2A, IQCN, ITPKA, TACC1, USP8, YME1L1, RACK1, LOX, GHRHR, FBXW7, FMO1, ITGB1, MDK, NKD1, TRIM40, ERBB2, NEURL1, TERF1, LIF, IL1B, ROCK2, TNNI1, GSC, SALL1, RTKN, HNRNPU, PARP9, TGOLN2, FRMD8, SLC6A20, DEPTOR, KRTAP10-12, OSM, MTLN, NSUN2, SERPINB9, PLK1, EIF4E, GP9, FNIP1, SUSD2, RNF125, ZNF580, DNAJC3, KCNAB1, PRKDC, EPS15L1, TUBG2, GALNT16, CTTN, DNAJC9, KIF26B, STMN1, ROBO1, RET, DDA1, IGDCC3, ESPNL, OR8B3, HCCS, NOC2L, LCN8, DDR2, TES, SEMA7A, DTX1, PLAA, NDUFAB1, SEPTIN5, VEGFB, EP300, NR2F1, PPP3CA, GLI2, RBM4, SEZ6L2, TPGS1, WNT4, DEFA1B, ZNF827, WNT16, IQCF1, PARP16, PGD, NRARP, GK2, KLRF2, HSP90AA1, MTFMT, DAPK3, CNTRL, LAMTOR1, FBXL3, SHCBP1L, NF1, OR52E1, TLL2, OSGIN1, SKP2, NINL, PDE9A, GSTP1, MAGEB4, MBL2, FZD5, KCNF1, MAP3K6, DDI2, LMOD1, SMAD3, TIAM2, SDC1, IFNG, DNAJC25, PYGO1, TGFBR3, IL17F, RHOB, MAP4K5, WT1, KLF14, HDAC5, HDAC1, STING1, SNAP23, NELFB, ITGB1BP2, KCNK18, PRKCD, HEXA, IVL, CXCR6, TRIM68, GOLGA4, EPHA5, MKS1, LTF, SF3A2, SIRT1, SNX4, SCO2, METTL17, IFRD1, MMP9, PRAME, PHLPP1, LAMA4, TNFAIP3, CYP4F22, WWP2, OR5M9, TMEM178A, HJV, TBC1D20, HSPA1B, ZP3, RHBDF1, EPB41L5, PSMC3, SNAPC1, SNRNP70, SLC22A2, HLA-DQA1, PDE1A, SGF29, ING2, ID4, DLX2, MPHOSPH9, TREM2, SNX31, NIPA2, LYG1, TTLL12, SERGEF, VAMP8, DCLK2, MAP3K5, FADD, ZBED4, TPX2, TACC2, MAPK8IP2, TGFBR1, RHAG, PPP1R1A, DDX21, MARCO, OR14J1, SLC15A4, PLCB3, GARS1, IFI30, GBP1, RAB11A, ICAM1, GPR135, FTMT, PRICKLE1, TOMM22, NGFR, SPATA18, GM2A, XRN2, DOC2B, HEY2, TYRP1, KRAS, GRIK4, MUC5B, FRS2, MPP1, NUP153, SH3GLB1, STAC, SLC9A6, HMGA2, TRAK2, SERPING1, MYCBPAP, CLPX, RTN4RL2, SEMA3D, HSBP1, PLCG2, DNAH3, DIRAS2, DNAJC27, RCC1, HSD17B4, P2RX4, GFUS, HTR2B, DND1, TERF2IP, STRIT1, KLHL25, MEIS3, TRIOBP, MYH9, ITSN2, PRKAA2, DCD, RALA, MACROH2A2, RELA, NTN1, TNF, SLC30A1, RIOK3, ITGB3, PDIA3, REG1B, EIF6, SLC6A16, KCNA5, FGFR2, DMTN, CTSS, MYO1C, IL13, CDC50A, FLCN, EFNB2, CREG1, SUGP1, HIP1, RIN3, PEX5, PAN2, TRIAP1, CREBL2, REV1, HNRNPA2B1, OR6S1, ZFP36, SLC4A5, DGUOK, TMBIM6, PFDN6, TRIM6, NETO1, KCNH1, MYL9, LIN28B, RHEB, PLPP1, DDX41, SELENOK, HES1, SPOCK1, TH, FOS, DAO, GCM1, NEGR1, PHLDB2, TBCC, LAPTM5, VWC2, SMAD7, IL17D, OR1A1, PKD2, MTREX, SLC24A1, TUT1, MEF2C, IL33, SMARCA4, NUP62, ERFE, GNRHR, HSF1, LRRC14, IFT25, DSCAM, LILRB2, HELLS, TNNT3, CNGA1, GFI1, GPR18, HORMAD1, TCAP, MRPS11, KLRC4, DERL3, NDUFA10, SOX8, HLA-G, CTNNB1, RUNX1, KATNAL1, NAGA, LDLR, KCTD10, TSPAN32, SLPI, ERN1, EGR3, GPR37, GRIN1, SIRPB1, FGF2, JAK3, FBH1, KDM2B, TMEM132A, SCG2, MEIOB, TCP1, HTR3C, FLOT1, PAX2, GBX2, POLR2A, ID3, SLMAP, KBTBD8, PIK3R2, SETD2, WFS1, ELF5

Column: peerj-13-20467-s006.xlsx-c5_go_v2023_2_Hs_symbols-Unnamed_397
Genes (441): MAGEB5, HLF, TADA1, SNX6, PDE1B, TGFB1I1, SUGP2, HIF1A, FHL1, NFASC, OCLN, FOXA1, OPA1, UBQLN2, PRKACA, YTHDC2, TRIM32, SCN5A, FGF9, EFHC1, PSMC4, SAMD14, PRKCE, EPS8, PRNP, TGM2, WRN, GBP2, ZMYND11, LY96, MAPT, VCAM1, GPAM, SPI1, RHBDF2, SIRPG, NT5C3B, GATA3, CTSV, PIDD1, HORMAD2, PDZRN3, ITGB1BP1, PTPN2, NHLRC3, METTL18, IFT54, JMJD6, TOMM70, MTM1, TIMP1, KIT, FMO2, TUBB, IL38, SLC6A17, RABGEF1, KLRC1, TGFBR2, IGF2R, MYMK, DCLK3, CLYBL, PRIMPOL, EFNB3, NUP155, SIRT4, PLEC, HCN1, IL18, ZFP36L1, ERRFI1, RSPO1, TADA3, REV3L, DNAJA1, RAD17, JAG1, CDC50B, SELENOK, TNFRSF11B, INPP5D, SLC9A7, FLOT1, HIPK2, PSMD14, CUL3, CTSL, PDGFB, XRN2, TRAF7, PDCD4, RBP1, REG3A, MAP3K7, HES1, ZP3, SEMA4D, DHFR, FUT2, OR14K1, PRICKLE4, TMC1, TTBK1, GRIK5, HTR3D, SULF1, PTAFR, LARGE1, FRMD7, PIGR, FADD, KMT2A, PGM1, SLC6A5, RHEBL1, FLRT2, NEURL1, GCM2, RUNX2, DGUOK, PHLDA2, DIRAS3, MECP2, TRIM8, IGDCC4, SMAD4, GRIN2B, TNNI2, ITLN1, INS, SLC46A2, ROCK2, LRFN3, SLC16A1, TRIM46, NANOS1, TNN, KIFAP3, SPRY2, SALL4, MAPK1, PGK1, FBLN1, PDK1, IGF1R, SHANK1, SH3BP4, KCNIP1, DAOA, GART, CUZD1, SVIL, SDC4, HTR2C, NHLRC1, DOCK8, REEP1, YARS1, KATNAL2, IQGAP1, DSCAML1, RHOB, SNX32, TIRAP, PMPCA, FCGR1A, TNFAIP6, OR52E2, EIF2AK2, PLAC8, NKD1, DEFA3, KMO, HP, RMP64, GMNC, RHBG, TTLL12, PYGO2, ELL3, ONECUT1, IL13RA1, EVX1, VCP, NHERF1, CRISPLD1, SERPINE2, PKD2L1, PLS1, HNRNPD, SNX4, DIPK2A, NTN3, MAF, GRIN2A, RIOK3, SERPINB4, SF3A3, GORASP1, PAX6, LEP, SNAI1, GCM1, FBXL4, ROCK1, PYDC2, NUP98, KIF12, NEU4, PRKCZ, METTL3, MYD88, IL4I1, NPM1, PADI6, SPART, TBCD, GTF2IRD1, HFE, DDIT3, GLI3, EPB41L3, KCNB1, NDUFA11, SESN3, LEF1, SLC4A7, SELP, MFAP3, KLF15, HSP90AB1, SNRPA, MYLK3, PI4KA, GNAS, ZSCAN4, CNTROB, H2BW2, KRTAP10-2, LRP5, HDAC6, HLA-DQA2, PLK2, LAMTOR4, MCPH1, ZBTB16, GPR37L1, LIMCH1, NRG1, POLR2B, SYF2, KIAA0319, TRIM44, HDAC2, WNT1, MUC6, TBC1D21, IL13RA2, DAW1, RIPK1, ESR1, MST1R, KCTD10, PLAT, IER3, EIF4ENIF1, SLC24A2, JPH4, STAC2, GPR35, PARP9, KCTD13, DDX5, MPHOSPH9, OR8B4, KNL1, DDX39B, POP1, NFE2L2, EMC7, TRIM60, DDX11, LRP1, SHOC1, VWC2L, FXN, GHRL, TMEM64, KCNJ10, SKAP1, RHOJ, MEGF8, OVOL2, CNGA2, KCNK2, NDP, SESN2, TWSG1, MFSD2A, PPIA, TGM4, DNM1L, KPTN, SEMA3E, GRN, LRRC19, GALNT17, ERBB3, HES5, KRT1, CYBA, GTF2H1, PRDM13, MS4A1, DGKD, TUFM, DUSP3, NFAM1, DDB1, MISP, TESK1, SMARCB1, GPR139, TBX5, TDRD12, MEIOC, IFT27, SNAPC3, P2RY12, FZD6, ELK1, HSPA1L, KLRC4-KLRK1, JARID2, SERPINE1, PPARG, SERPINH1, RNF135, PIK3R3, NIPAL1, RORA, PPP2CB, PPP1R2, JAK1, LAMA5, HSP90AA1, SLC52A3, DRAXIN, TYSND1, IL34, ITGA3, HMGB1, RPL22, TMEM170B, MTO1, VEGFC, LRRTM2, PAN3, OR6B3, PMEPA1, STK11IP, ZMPSTE24, UNC45A, OR1A2, SLFN11, FAF1, N4BP1, TEX11, PRKCQ, RAD50, NME2, DLX3, TREML1, LPCAT2, SLC31A2, KCNAB2, WNT5A, DRD5, ELANE, NFKB1, LIG4, EPHA6, HSF2, CYP4F3, DNAJC7, RUFY3, TH, SIRPA, XCL1, SLC22A24, DNAH5, RALBP1, EPHA1, SIRT2, LMOD2, TEK, NHLH2, RGS7BP, OSGIN2, MARK2, SPATA33, GSC2, GK, LYG2, NKX2-5, TRAF2, FGF20, PLCH1, TRIB1, ZP4, RCC1L, FURIN, TCF21, SPP1, ENKUR, KRT31, ITPKB, SMAD7, NRCAM, IFNGR1, SH2B1, PIAS4, NOS1, HSBP1L1, GH1, KCNJ12, TUT7, IL1RN, OR5P2, IGF1, MRPS12, DNAL1, P2RY1, MDK, PGLS, TOMM34, DRD4, MR1, OR6T1, CRH

Column: peerj-13-20467-s006.xlsx-c5_go_v2023_2_Hs_symbols-Unnamed_398
Genes (437): MED1, MTPAP, MECP2, FBXL5, IL36A, IRF1, HLA-DRB1, MAPK10, NKX2-6, HMGB2, KRT32, DRD5, SLC24A3, MYO16, PSMC5, ITGB2, GSX1, DUT, FRMPD2, KCTD13, WNT7A, DHRS7C, KCNAB3, HLA-DQB1, TMC2, PLCH2, USH1G, SLC4A8, TRAF4, SH3GLB1, NAA15, KCNK3, RABGEF1, STAM, OR6V1, GLMN, RAD18, XRCC1, RPS27L, HTT, MLH1, SNRPA1, HSF1, HDAC1, KNSTRN, IGSF11, TEX12, NUP188, TOP1, FIGNL1, DNMT3A, MTOR, KLRD1, GOLGA8G, RBP4, LSM14A, SERPINB9, TEAD1, WNT2, IMPDH1, SNCA, SMAD1, KCNIP2, HLTF, DDR1, LRP5, TMED10, PIK3R5, IQGAP2, DECR1, QKI, CRHBP, VGF, NRP1, GATA4, DBN1, HGF, PRKG1, DIRAS1, SCIN, MGAT4A, IL13RA2, KCNJ11, IL18R1, REEP2, PPP1R2B, MYMX, YWHAE, GRIN2B, KATNB1, TOMM40, NFIB, MDK, TRPC5, YARS2, NIBAN1, EPHA7, NALCN, SLC6A6, PPID, REXO4, DOCK9, REG3G, JAK2, THBS1, TRAPPC14, TDRD9, SNX6, IL1A, PRKAA1, RHCE, MRPS14, TBCE, CNGA3, KCNQ1, IFT43, OLIG2, RIC8A, PTCH1, LY6G6D, NECTIN1, NKD2, DMP1, RHOU, OR8B8, SDR16C5, NIPAL2, LIMK2, EPHA2, GK2, HDAC7, OR6C1, GPER1, PRDM16, GATB, PDE2A, PRKACB, TLR2, MAFB, ZW10, TLN1, SUPT20H, TAF1, HEG1, LEO1, POLR2C, HTR3E, FLT1, FAF2, GH2, JAK1, NPM2, SNAI2, CROCC, TENT5A, PMPCB, MPLKIP, PIGW, TSC22D1, KCNJ13, UCP1, FUT1, STAC3, PLAU, LPCAT3, KAT2A, SMARCC1, SHANK2, RAD21, MXRA5, NEUROD2, GRP, PLCB1, KLF16, NDUFA12, GPR141, ESR2, IL22, MARCHF6, HSF2BP, ZNF385A, PRKN, TADA2A, IGF1, LIPA, SOX11, RUBCN, DAP3, NUDT12, SMAD5, TMEM198, IGF2BP1, GRIN2C, SIRT6, PAFAH1B1, PCK1, FRZB, DEFA1, IFFO1, DHFR, PEG10, FMO3, RAP1GDS1, TFAP4, DEFA4, TRAPPC12, MDM2, PLEK, SMARCA2, FOXA2, SF3B1, HINFP, METTL3, DRD1, PIM2, ELF1, GALNT18, SGSM1, INSL3, SWAP70, SPEF1, NRDC, SDCBP, RGS8, LRRC8A, FXYD1, TMOD3, DTNB, SPEN, TGM2, UBR4, ZBTB17, DNAJC1, OSM, CYBB, TRPC3, FZD7, POU3F4, SIRT2, EPS8L1, PIGBOS1, PPP2R5C, DDX3X, KSR2, SLAIN1, RNF31, NF1, SIRPB1, TSG101, TUBB4A, GPR39, SIT1, OR52E4, P2RY6, GHSR, HPGD, ERBB4, SELENON, FCGR2B, NLN, GOLGA2, RYK, SLC22A6, OR14L1, MAP3K8, GINS1, OSR1, SERTAD2, OXTR, HMGB1, DKC1, SRC, KXD1, TUBB1, EMD, SLC48A1, PALM, RAPGEF4, GRK1, PRKCD, NOS2, DNMBP, SLC6A18, LRFN4, SAPCD2, RIPOR2, PPP1R8, GTPBP4, NIBAN2, NUSAP1, HESX1, SEMA4F, EIF6, SEMA3F, ETAA1, KIF24, NHLRC3, NTNG1, PLN, LCMT1, MEN1, SERPINE2, MAGEB6, PICALM, MICAL1, HSPA1A, SFRP1, RTN4R, PKD2L2, MEOX1, LYN, LEPR, EIF2AK3, DSG1, ITPKC, IL13, NFX1, PHEX, KIF13A, EPHA10, MYH1, FADS1, TRIM5, FLRT3, NANOS2, GPC2, LAMTOR5, RPS3, PNPLA3, PSME1, TNNC1, SRCIN1, RDH13, PGM2, TRIM72, SMAD6, YY1, LILRB2, NIPSNAP2, GPR37L1, GOLPH3, KITLG, HOXA10, KLRC2, KMT2B, TYW1, TBXA2R, PER2, UBXN8, TRIM58, TPM1, HSPA2, OR5P3, DDI1, GRIN1, DNAH6, SLC16A3, ROCK2, GBP3, FGF21, WFIKKN1, TRIM61, FGFR2, EXOC3, IL1R1, CTTN, SNX33, RHOA, VIPAS39, CYP4F8, DNM1L, PLK3, SHLD1, GNAT1, METTL5, MAVS, EGF, EMC8, TRPC1, TBPL1, HNRNPL, COPS5, GDF11, FBXO2, KAT6A, ITGB1, PRR7, STOM, RUNX3, NKX2-1, SERPINI1, VEGFD, DOC2B, NMRAL1, H3-3A, SLC6A9, ELK3, FAM107A, MEIS2, OR1B1, KRTAP10-3, PI16, RIPK1, NFATC2, FUT3, TYK2, PCYT1A, LMOD3, KPNA4, SHANK1, PDK2, IFNGR2, PRKD1, DPF2, PTPN22, LAMB1, SULF2, ENO1, ZFP36L2, EGFLAM, CX3CL1, PDE1C, HFE, THRA, SLC9A8, KLF13, TNNI3, TGFBR3, TXK, DHDDS, OSCAR, KCTD17, PARN, DGKG, SNAPC4, TIPE2, IL15

Column: peerj-13-20467-s006.xlsx-c5_go_v2023_2_Hs_symbols-Unnamed_399
Genes (442): GINS2, NOS3, DVL1, RIN2, DOCK5, SOX4, SLAMF1, PRKCD, NHLRC1, LRP6, GSDMD, SERPINI2, HSF4, S100A6, KLRF2, SLC24A4, PIDD1, FGF22, IGF2, SUMO1, EPHA8, SIRPG, SGSM2, PRKAA2, DIAPH1, WNT7B, NAMPT, FBXL6, RDH10, SNAP25, TP53, TAOK1, DEFA1B, RNASEL, ERC1, GDF2, SCNN1D, OR8D1, NANOS3, PATL1, RIPOR1, RHOB, TSGA10IP, PKM, GAA, SNX4, TMCO1, TCP11, DRD2, LEPROT, TNNI1, UPRT, IL1R2, CUBN, KMT2C, SUPT3H, LTA, HOXA11, MAPK11, IZUMO1, HIF1A, EMC9, HSPA5, IFNK, FMN1, RACGAP1, TNC, HMGA1, PINX1, LPAR1, H3-3B, KARS1, SMARCA4, DSG1, JTB, HES1, IL36B, PLCE1, TRIM37, MNS1, SERPINF2, SLC17A1, CYP4V2, ROR1, TRPM1, SFRP2, STAP1, RUFY1, CRTC1, USE1, STX17, HAX1, NTNG2, PTGER1, PARP2, NKAIN1, DOK1, MERTK, SNF8, NRP2, FCN1, KCNJ8, LAMP1, NOL3, CX3CR1, LLPH, MAFF, EIPR1, DBNL, YBEY, PGM2L1, KCNJ14, GSX2, ZDHHC16, TNF, PRAME, MRPS15, SNTA1, FUZ, TMEM237, RAF1, IMPDH2, GPR142, ZC3H12A, MPP1, DEK, LMO4, WNT5A, PPP1CA, IL1B, METTL3, IRF4, PRDM5, SMARCC2, WFIKKN2, EIF2B5, OR52E5, LAMB2, TEX14, MAT1A, DDR2, TCAF1, KLRC3, TEAD2, KAT7, METTL5, KAT5, DSG2, VHL, CPSF3, MGLL, PTPN6, NFKBID, DNAJC13, RSAD2, DIRAS2, FAM161A, TCP1, EXOC4, DNAH7, GSR, RIC3, PIK3R6, GPI, SLC22A7, KRT33A, SIRT7, DOLK, SPINT1, VPS11, TUBB2A, DNPH1, RFC1, PLOD3, PDPK1, RYK, PABPC1, KCNK4, OR6X1, TRIM32, GOLGA6A, EGLN1, SMAD6, JAK3, TAF10, PAK1, GZF1, GATA5, SLC9A9, SF3B2, GPR4, HIPK1, GALNT2, FSCN1, ZSWIM8, HSPA2, FST, DTNBP1, DDI2, NGDN, KNTC1, KRTAP10-4, INTS1, NLRC4, HDAC2, GATC, NKX3-1, PAH, TSSK4, DPP4, MAGEB6B, SCAMP1, DDX56, HLA-DQB2, SEMA5A, LPCAT4, GHR, IL1A, EMILIN1, KATNBL1, MEN1, PLN, OR5T1, RAPSN, USP36, TYRO3, CMAS, GRK4, HSF1, TYW1B, PLG, PKDREJ, HPS3, PARVA, GRIN2D, MTREX, NMNAT2, DMRT1, FAIM, KLF2, FXYD2, GBP4, IGSF21, HMGB1, PLET1, PIK3CA, IL15, DPEP1, ZBTB7B, HSPA1B, MYMK, PRKCA, POU4F2, DGKQ, POLR2E, TLN2, PSEN1, RIPK3, NF2, S100A10, TADA2B, MAG, HSPD1, PRKCG, SERPING1, CNGA4, RELA, KCTD2, KIFAP3, LYPD8, TOMM40L, TRIM52, SLC6A19, TRPC3, SHANK3, SLAIN2, CYBC1, OR6C2, IGSF9, HNRNPU, KLF17, GRIN2A, OFD1, RPS3, MTPN, ITGB3, TWF1, RAD50, SLC4A9, NLGN1, HNRNPA0, COXFA4, MYO9A, LILRB4, MICAL2, PRKN, REEP3, TMED2, FGL2, TOR1A, LAPTM5, DARS2, TRPV2, HVCN1, ELK4, NFATC4, UCP3, HHEX, STK11, RHCG, SCRIB, EPHA2, DNTT, SLC5A7, CUL1, RB1CC1, OSBP, NIPAL3, TSKU, NPM3, NUDT16, METTL8, MUSK, GLE1, SLC6A7, SRF, LY6H, MEOX2, SEMA4G, NOCT, KIAA0586, MXRA7, ZSWIM2, THSD1, SEMA3G, SMAD7, GOT1, TFAP2A, SFRP4, MAP3K9, ZFP36L1, LRFN5, HTR4, MMD, SNRPB, KCNIP4, ZWILCH, L3MBTL3, NRP1, SHANK2, LGALS1, DHX36, EPPK1, DKK1, TGFBR3L, SYNPO, SKP1, FAH, ESRRA, MYH10, LIMK1, IL17A, RAG1, PIK3CB, KIF13B, IL23R, PID1, PEX10, IFT46, DHFR, PLK4, NDUFA13, FMO4, STARD3, PSMC6, FLCN, OR1C1, PCK2, THBS2, GPM6A, HGS, NECTIN2, TIAM1, GLUL, CRHR1, NUP214, MED1, KCNB1, EVI5, SPTA1, GJA1, MECP2, PDGFB, SIRT1, KRT20, TGFB1, DEFA5, SPHK2, FBXO33, SMAD3, PHOX2B, HDAC8, EPHA4, PNPT1, PSME2, MEF2C, EGFR, KCTD17, OSTM1, GNAT2, OSTN, LRRC8D, SLC8A1, SERTAD3, UMOD, JCAD, OR1A1, PPP3CA, OSR2, IQUB, TNFRSF11A, SHLD2, PDE2A, FUT5, MYO18A, PCYT1B, RNF13, TRIM62, SLC26A5, GOLGA8H, KLF4, EPS8L2, FLT3, RNF125, IGF1R, TNNT2, YWHAH, PARD3, TRAF6, MEIS1, FOXC1, TYROBP

Column: peerj-13-20467-s006.xlsx-c5_go_v2023_2_Hs_symbols-Unnamed_400
Genes (449): DDX1, PKN2, CUL3, GRIN2B, LACRT, NGEF, MESP1, KCNMB4, TAF11, CRADD, STX7, NKX3-2, CUL2, DRD3, VPS13B, TMEM165, IGFBP2, LRRC34, PRKN, HSPA6, ZEB1, EPS8L3, MAP4K1, HMGA2, IL17F, PCYT2, HHEX, GZMA, UBASH3B, NUP35, SEMA4A, GSN, GOLGA6B, RPS6KA3, TLR4, GHRHR, LARP7, SLC6A4, IL1RAP, SERPINB1, PM20D1, ESRRB, PEX12, TTC12, SYNPO2, KRTAP10-5, ROMO1, SEMA5A, HOXA1, RIN3, FIG4, MIDN, KCNK5, SNX5, MYO9B, PI16, DOK2, TRIM72, LRRC8E, KCNJ14, MAPK12, POLR2F, MEF2C, JHY, IL1B, IFT52, SMARCD3, GPR42, PTCH1, GNAQ, OR6Y1, MEIS2, LRP1, PRR5L, SOX14, PAX6, MED1, PRKCD, ROBO1, LYPD1, PDX1, DIRAS3, HLA-DRA, DSG2, SEPTIN7, PANK2, TRPC4, EIF2S1, H1-1, TSG101, SGIP1, RAG2, DDX60, SPI1, DDIT3, OR6C3, DTX1, ZFAT, KLRC4-KLRK1, DEFA3, RBM15, MYBPC3, HSPA2, SDC4, TCP11L1, CRY1, OR8D2, URGCP, TIAM2, SLC9B1, TCP11X1, GBP5, KANSL1, KLRK1, SEPTIN11, HSPA8, PIM1, MVK, ENDOG, OR1D2, RPS3, SNRPB2, SLAMF8, FBXL7, TTBK2, TNFAIP6, NUDT16L1, THY1, S100B, TTN, EGR3, TLK1, SLC6A2, KCNB2, LAMB3, NKAIN2, GABARAPL1, IGSF5, MET, PSEN1, TADA3, SS18L1, PTGES3, MEX3D, KCMF1, RFC2, PILRB, PDGFD, GRK7, FGF23, MYOD1, MAGEC1, OSTF1, HEG1, XRCC1, LYST, PLS1, JMJD6, CYP4X1, HPS5, PKD1, PSMD10, KMT2D, RSU1, IL1R1, PARVA, VAV1, EXOC6, DBT, METTL5, TYW3, HMOX1, NOCT, UGT1A8, OR1A2, FZD1, PSME3, RHD, TNFRSF1A, SLC52A3, ERCC6L, GINS3, RUFY2, NCAPH, EMILIN1, FUT6, ELL, HTR5A, MTUS2, LEPROTL1, KCNJ15, PLVAP, SNCA, NOG, FSD1, SCAMP5, DLC1, TNFSF10, IK, GNAT3, TYROBP, SKAP1, TEX15, GPR143, HMX2, FOXC2, IRAG2, SIRT2, NEDD4, GTF2A1L, RUNX1, PTPRC, HSPE1, SFTPD, HDAC9, ZWINT, RHOBTB1, FLT4, PDCD1LG2, TSPAN32, TUBB2B, KLHL25, PLK5, IHH, ITPR1, PPP3CB, PARVB, MAT2A, SF3B3, RETN, EPHB1, DR1, NFKBIZ, MYH11, SERPING1, PDE3A, TRIM63, DONSON, S100A8, VIP, DRD2, KLF4, LRP4, PLG, OIP5, STARD3NL, RDH11, HYAL3, PAFAH1B1, DICER1, GATD1, SHANK3, TNF, SPTAN1, TP53I13, H3-4, PML, DPEP1, IL24, CYLD, GRIN3A, PATL2, FAM162A, KPNB1, SHLD3, HFE, UBP1, MGST3, MRPS16, TNNI3, GDF3, CXADR, PRAMEF6, PPP1R3A, CMPK1, DHX15, OXT, RAD51B, NBN, IPCEF1, MICOS10-NBL1, OR5T2, SLC17A2, SGSM3, RB1, HIPK2, ELAVL1, SLC9A1, TRIM56, NFATC1, PPP2R1A, HSP90AA1, NOTCH1, DEFA6, REEP4, TOR1B, DHFR2, SLC6A8, FAM20C, NTN1, PRKCB, SKP2, FXYD3, FCN2, NGF, TSPYL5, SLC25A31, RYR1, IFNL1, MYMX, SGCD, KISS1, TAOK2, MAFG, PRKCH, DNAH8, PINK1, PISD, POLDIP2, LPGAT1, RNF113A, SFN, GPIHBP1, KCTD21, PARD3B, STAT5B, KBTBD13, TEAD3, GPD1, SUPT6H, VPS18, NIPAL4, NDUFA2, DPM2, WWP2, NRDE2, SPP1, GPM6B, DMTN, KLF18, LRRK1, MAL, ZFAND1, OTOP1, LTF, PIK3R1, HHLA2, KAZALD1, TMEM64, PSG9, KCNAB2, IL6, NOS1, NECTIN3, NOX1, RPS19, PPARA, SACK1D, SLC24A5, TOMM5, SMARCD1, PAIP1, DNAJC14, GALNT3, CNGB1, SFPQ, STOM, HNRNPA2B1, DCAF13, VAMP1, THBS3, GATA6, FSTL3, FOSL1, SMCR8, LMO7, MMP9, HOXA9, SLC30A1, LAMP1, NSMF, TET1, ZFP36L2, KRT33B, FBXO4, YTHDC2, FMO5, DOLPP1, IZUMO1R, ROR2, NHLRC3, MYOC, IHO1, SOD1, METTL8, GLIPR2, VIRMA, SHISA6, LAMP2, NNMT, SPINK1, HBEGF, MOS, OR52E6, RCC1L, DERL1, SLC22A8, HSPA1A, KCTD2, MMD2, WIF1, SLF1, EREG, DVL2, SYNM, GNA13, ENPP3, KIAA1549, NLGN2, GPR55, EPHA3, EPHA7, IRF7, NTRK1, LGALS3, RAD23B, TREM2, SESN2, TNNT3, IBTK, LIMK1, SMARCB1, DISP2, MGME1, RNF31, FMR1, EHMT2, IL15RA, EVI5L, KIF14, PGM3, TWF2, IL36G, SMOX, DUSP1, POU4F3, TMED3, CRTC2, PSEN2
